Gene lists read by software from the paper's tables and supplementary files (Rummagene). Names were converted to human gene symbols, whatever the organism studied; row order is not kept.

Genes (49): ALDH1A1, ANXA1, APLP2, ATP5MC1, ATP5MC3, ATP5MG, ATP6V1F, BEX3, CLTC, COX6C, CYBA, DDX5, DUT, EMP1, FTH1, FXR1, GMPS, HAT1, HDLBP, HSBP1, IGFBP3, KRT15, MGST1, NCKAP1, NEDD9, NPC2, PLD3, PPP1CA, PSCA, RPL17, RPN1, SCAMP2, SDC1, SERF2, SERPINH1, SF3B1, SHMT2, SLC7A7, SRI, SRP14, SSBP1, SSR4, ST14, SUMO1, TRAM1, TYMS, UBN1, WFDC2, YWHAZ
Column: 1471-2407-10-490.nxml--Symbol
Caption: either unresponsive to GF treatment or responded similarly in the two cell lines (Table **1**)  Genes displaying differential expression between HB4a and C3.6 cell lines*ALDH1A3KRT15*AGR2NCKAP1COX6CPSCA*KRT13YWHAZ*S100P*PKM2TRAM1ATP5LSLC7A7SSBP1SERF2NEDD9SCAMP2EMP1*LCP1MGST1DUTDDX5SRP14*ANXA2PBPATP5G3SRIRPL17*ERBB2*AKR1B1ATP6V1FATP5G1UBN1*ERBB3FTH1ST14*PHBCLTCAPLP2HSBP1*NME1*CPNE3*ISGF3G †*USP14 †SSR4RAB7SHMT2NGFRAP1HAT1PPP1CAUBL1NPC2GMPSUBE2L6 †SF3B1ANXA1SDC1FXR1PLD3RPN1*GSTP1 †HDLBPTYMSWFDC2OAS1 †SERPINH1CYBAIFITM2 †IGFBP3ALDH1A1IFITM1 †*G1P2 †

Paper: PMC2946312
